Paper: PMC9248293
Source: Rummagene, which extracts columns of genes from supplementary tables. Genes are given as human symbols even where the study used another organism, and not in the table's order.

Column: DataSheet1.docx-2-Marker_gene
Caption: Click here for additional data file
Genes (45): MYOM2, C3, CMC1, CLEC9A, C1QB, FOXP3, SPINK1, PLVAP, FABP1, CD3D, CXCL2, FGFBP2, TIGIT, CD9, BANK1, KRT19, VWF, APOC3, FGA, KLRF1, CLEC10A, NKG7, LTB, MYL9, GZMH, CCR7, IL7R, C1QA, PLPP1, ACTA2, CD3E, CXCL13, CD7, CD163, PECAM1, MZB1, CD1C, CD8B, CAV1, TNFRSF12A, MS4A1, GZMB, TAGLN, APOA2, FGB
